Paper: PMC8748772 (part 6 of 6)
Gene lists read by software from the paper's tables and supplementary files (Rummagene). Names were converted to human gene symbols, whatever the organism studied; row order is not kept.

Column: 41467_2021_27778_MOESM5_ESM.xlsx-iProChip_MEC1-1_cell_DIA-Unnamed_3
Caption: of iProChip revealed that MEC-1 cells were noticeably smaller than PC-9 cells (Supplementary Fig. **2**)  Supplementary Data 2
Genes (489): CTSD, EIF3B, ATP5F1C, PSMA1, IMPDH2, KRT9, PTPRC, PFN1, NUCLEOLIN, SNRPD3, PCNA, CAP1, RPL23, PSMD8, PSME1, RPL4, SND1, TPM3, CASP14, RPL5, SLC3A2, POTEF, PABPC1, MT-CO2, DSP, PPP1CC, CCT2, TAGLN2, CCT4, RAD23B, FEN1, ENO1, EIF2S1, TUFM, CANX, RPS6, KRT78, HSPA9, CAPZB, RPL35, XRCC5, KRT8, PAICS, TGM3, ERP29, TMSB4X, FH, MYH9, ARPC3, RPL11, CCT7, ACLY, TRAP1, JPT1, PPARD, HSPA5, ADK, EDF1, HLA-DRB1, CSDE1, LYZ, FBL, ADSS2, RPS25, DLST, RUVBL2, HMGB1, HNRNPL, MCM5, SNRNP70, ILF2, MYL6, LMNA, ALOX12B, FERMT3, UBA1, PSMB5, YWHAQ, ARG1, SNRPD2, DDX5, HINT1, RPS5, VDAC2, HLA-DPB1, RPS7, UBE2K, PSMB9, CFL1, CD44, CSTA, BID, VN1R5, YARS1, ARPC5L, PSMB8, P4HB, RCC1, AK2, PCBP1, ALB, ARHGDIB, RAC2, EIF3J, CLIC1, IDH3A, FUBP1, PDIA3, DHX9, RPL10A, HSP90AB1, HNRNPH1, SOD1, HSPA8, SNRPD1, SNRPE, LDHA, ETF1, PSAT1, KHDRBS1, TMPO, RPL7, PABPN1, RACK1, SMU1, HSPE1, CCT6A, AKR1B1, SF3B2, HLA-DRB5, TMA7, RPS18, RPS2, NAP1L4, RPSA, TPM4, RPL7A, RRP1, RAB5C, FTO, ARHGDIA, RPS13, CCT5, SERBP1, SUB1, DPYSL5, CDCA8, APRT, USP14, GPI, CAPN1, DIRAS2, KRT14, DBNL, PSMD12, ORC3, SERPINC1, TPI1, WDR1, SSC5D, RPL13A, APEX1, PSMD14, SFPQ, RAN, DUT, RANBP2, RNF40, RPL31, DDX39A, MCM4, ARPC5, RPL12, KRT6B, MSN, PSMB6, IPO5, HSPD1, RPS21, MDH1, ALYREF, EIF5, RPL34, PRDX1, PRAME, MCM2, SRSF3, RNH1, RANBP1, RPL13, EIF3A, VDAC1, MAT2A, ABCE1, NME1, HSD17B4, TBCA, MS4A1, CLTC, XRCC6, DCD, EIF4H, PKM, RPL8, GART, S100A9, PSMA2, PSMA3, PDAP1, EIF3I, SHMT2, YWHAH, STIP1, KPLCE, LAMP1, PRDX3, CAPZA1, FARSB, CALR, RPL6, STMN1, MCM6, DDX21, MAPRE1, GAPDH, HNRNPA3, PTGES3, RPS9, HNRNPM, TUBA4A, EIF5A, LMAN2, UBA2, MCM3, GSTP1, PARK7, NASP, GANAB, BTF3, CCT3, ELAVL1, SYNGR2, SLC25A5, PHB2, RUVBL1, FAU, EZR, GOLGA6L2, PSMA6, COTL1, LARS1, RPLP0, MCM7, PSMA5, RPS4X, CORO1A, NUDC, RPL28, RPL23A, RPL24, DTYMK, HNRNPD, PDCD10, RPS16, SUMO1, PGAM1, SERPINB3, ACTN4, ANP32A, SET, EEF1D, LTF, CDC5L, ACTR3, KRT77, CAT, SRSF1, MBL2, ARPC4, RPL29, PRDX2, ST13, HSPH1, DSC1, SH3BGRL, RAB7A, NONO, RPL35A, SRSF6, DDX3X, PTPN6, RPS28, CCT8, CBX3, EIF6, PRMT5, PPIB, RPL27, FASN, ILF3, H1-5, FKBP4, SERPINB12, ATP5F1D, GDI2, EEF2, ACAA2, RPS3, SRM, PSME2, TALDO1, DSG1, EIF3G, MTHFD1, LGALS1, CSNK2A2, TXN, RPS3A, YWHAB, EIF4A3, HNRNPU, RPL3, PSMB1, S100A7, ANXA6, RPS20, NACA, H4C1, RPS15A, LCP1, RPLP2, LGALS7, ANXA7, RPL15, HLA-DRA, PDLIM1, IARS1, PSMB7, GLO1, FUS, PHB1, HNRNPDL, PDIA4, CALM1, TCP1, ALDOC, PEBP1, DNAH8, DNAAF5, RPL21, CLTA, CTSH, RPL36, KRT16, KRT10, PGD, RPS8, ALDOA, YWHAZ, COX5A, KRT1, ATP5PF, LAP3, THRAP3, RPS12, CYB5B, COX4I1, EWSR1, EEF1B2, TXNDC5, TGM1, EEF1A1, RARS1, KRT5, ACP1, DDOST, PRKDC, PLXNB3, RPS27, ATP5F1B, SNU13, S100A8, LSM3, TUBB4B, MATR3, PPIA, TUBB, HMGB2, TKT, RPL27A, SYNCRIP, RPS23, BSG, FLG2, VCP, YWHAE, NUDT5, RPS19, EIF4G1, GOT1, HLA-B, RPS11, SLC25A6, SARNP, HNRNPC, BZW1, SKP1, GSTO1, EIF4A1, PARP1, ANXA2, CAND1, LDHB, BLTP3A, FABP5, SYPL1, SRSF7, OTUB1, PDIA6, ANXA5, EIF3D, PSMB4, NAP1L1, PRMT1, HNRNPK, PNP, CDK1, RPL17, RPL18, RPL22, FKBP1A, HLA-DQB1, PA2G4, NPM1, KRT2, AHCY, ATP6AP1, KRT17, TBR1, CIRBP, PRSS3, YWHAG, RPS24, LMNB1, JUP, PPA1, DDX17, TFRC, RPL19, PSMA7, ATP5PB, PRDX6, ATP5F1A, NEDD8, ZNF350, RBBP4, CTSC, RPS10, ATP1A1, RPN1, SLC25A3, ERP44, RPS14, PSMD3, RPN2, H2AC21, HSP90AA1, LRPPRC, RPL9, KHSRP, PSMA4, PGK1, RPL14, HNRNPA2B1, KRT6A, HSP90B1, YBX1, GLRX3, HSPA4, ARPC1B, SSR1, MDH2, ARPC2, FNBP1, MESD, EEF1G, BLMH, ATIC, HNRNPA1

Column: 41467_2021_27778_MOESM5_ESM.xlsx-iProChip_MEC1-1_cell_DIA-Unnamed_15
Caption: of iProChip revealed that MEC-1 cells were noticeably smaller than PC-9 cells (Supplementary Fig. **2**)  Supplementary Data 2
Genes (185): PRDX1, SNRPD3, CCT2, CANX, RPS5, LGALS7, DDX5, CSTA, RPS25, RPS9, KRT5, PSMA5, PKP1, LCP1, TUBB, ALOX12B, PIP, RPS18, EEF2, S100A9, EIF4H, RPL13, ALDOA, PTPRC, HSPD1, RPL4, LDHA, KRT6B, KRT16, RPS24, RPL38, HSPA9, PDIA3, GPI, ARG1, RPL7A, TFRC, RPL6, CALR, PPIA, PKM, FAU, H1-5, TBCA, AHCY, TPM3, RPSA, LYZ, RPL23, RPL14, H4C1, NPM1, ANXA2, RPS2, LEPR, KRT10, PSMA6, RACK1, SERPINC1, MSN, PSME1, XRCC6, ATP5F1B, RPS10, RPL3, KPRP, MDH1, CCT8, HNRNPD, CALM1, ENO1, YWHAE, HSP90AB1, SND1, VDAC1, SERPINB12, RPS23, KRT77, PDIA4, BID, PGK1, FKBP1A, RPL27A, GDI2, TKT, RPS14, NACA, PDLIM1, EEF1A1, PEBP1, RPL17, HNRNPC, TPI1, PDIA6, DSP, HNRNPK, TUBB4B, ANXA6, RPL11, EEF1G, SLC25A5, ARHGDIA, TUFM, KRT2, HSP90B1, EEF1D, DSG1, GAPDH, PPIB, HSP90AA1, DSC1, MBL2, KRT18, BLMH, HNRNPA2B1, PCNA, CFL1, ATP5F1A, RPL22, RPS8, TXN, GSTP1, PRSS3, RPS21, SRSF3, RPS4X, RPS7, S100A7, DCD, JUP, YWHAG, CASP14, PRAME, NME1, MDH2, CORO1A, RAN, UGP2, KPLCE, RPL8, KRT9, SET, HSPE1, RPL35A, FLG2, PA2G4, PFN1, PSMA3, CCT4, LDHB, EIF4A1, DRC2, RPS6, ALB, RPL23A, KRT78, CCT7, NASP, HSPA8, HSPA5, KRT6A, PHB1, YWHAQ, TGM3, RPS3A, RPS16, KRT14, RPL35, RPLP2, CAT, RPL12, NUCLEOLIN, RPL18, SKP1, BOLA2, STIP1, MYH9, RPS3, RPS28, YWHAZ, RPL24, APRT, STMN1, RPS20, KRT1

Column: 41467_2021_27778_MOESM5_ESM.xlsx-iProChip_MEC1-14_cells_DIA-Unnamed_3
Caption: of iProChip revealed that MEC-1 cells were noticeably smaller than PC-9 cells (Supplementary Fig. **2**)  Supplementary Data 2
Genes (851): KRT1, HADHB, LYPLA1, COX5B, PA2G4, PGD, SRSF5, PTPN1, CAPN1, DHCR24, ISG15, CLIC1, RPL23, LUC7L2, TBCA, MAPRE1, LMAN2, ACAA2, GSS, RPL13A, YWHAE, RSL1D1, RPL11, TMEM97, EIF2AK2, PSMB8, EIF3A, UCHL5, VDAC2, PFN1, AFG3L2, GNL3, BLMH, CTSD, SRM, HCLS1, PPA2, PPP1R7, PSMA4, PSME2, TECR, SON, MAP4, SRSF3, SART3, RPL27, CARM1, ANXA2, CSDE1, CLNS1A, NPEPPS, SLC25A6, EIF3B, POLD2, RPN1, PDLIM1, PPAT, RPL23A, PSMA1, SET, CYB5R3, TMEM109, MOB3A, CCT4, PCK2, TPD52L2, PSMA6, RTCB, ANP32E, SRPRB, BZW1, RAB2A, EPRS1, SND1, DDX5, AK6, SF3B2, PRDX2, THRAP3, EARS2, EIF3F, ACTN4, SNRPD1, UBXN1, TAGLN2, HDAC1, PPP1CA, GAPDH, SMC2, MYO1G, PNPT1, SYNE2, TPX2, RRP1B, HSPA4, PSMD6, HMGB1, UFD1, SF3A3, ATP5ME, DDX17, SYNGR2, AP2S1, ILF2, RBM25, LONP1, ASNS, SLC25A3, LRRC59, HINT1, DUT, CCT7, PRDX6, RPL14, SARNP, PSMC5, IDH2, EIF4G1, CALM1, NPM1, CPNE3, AHSA1, SLIRP, MTCH2, TUBA4A, COPA, HNRNPA2B1, ACADM, CNN2, RPS7, RPL6, LPXN, CIRBP, EXOSC2, RPS3, TACC3, BLVRA, YWHAG, LARP1, HSPA4L, RPS4X, FEN1, HLA-DPB1, TMED10, EHD1, PSMB9, IARS1, RPS21, MX1, PTGES3, SNRPB2, PRDX1, PHGDH, SERPINB6, HNRNPK, SPTAN1, FAF2, ERP44, ARCN1, COPB1, IFI16, PTPN6, NHP2, DNAJC8, TUBB, FNBP1, LSM6, CAPZA1, RPL38, TBL3, DARS1, GLO1, GRB2, GPX1, EIF4A3, ARHGDIA, CD74, TBL1XR1, PPIF, EIF4H, ADSL, PFDN1, THYN1, PDHB, ANXA5, RPL3, RAB7A, PSMD8, XRCC6, PSMD11, DDX18, SNX5, ACTR3, ACAT1, UBE2V1, MRPS22, FKBP1A, ACLY, ATP5F1D, LRBA, DAD1, CPOX, MCM7, GDI2, ADK, AHCY, TUFM, MAT2A, PDIA4, RUVBL2, PCNP, HLA-DQB1, MRPS23, TPM3, RAB14, RPL35, GPI, HNRNPDL, PABPN1, RPS18, PPA1, RPS14, CHD4, SRSF6, PYCR1, SPCS2, EIF3K, UBA2, HARS1, NONO, CD58, UPF2, YARS1, GART, NOP2, SRP14, COTL1, PRDX4, GCN1, RRP15, HNRNPR, DNMT1, MYL6, LSM3, RPL36, PRMT1, CS, ACAT2, TIMM13, NUP210, ICAM3, OLA1, AK2, COX4I1, NAP1L1, CEP72, RPS2, U2SURP, GSTO1, SLC25A10, TFG, APEH, YWHAH, TXN, CPNE1, CCT3, HSP90B1, RPS10, PHB2, MAPK1, DECR1, PLIN3, NUF2, RASAL3, CAT, ACP1, UBLCP1, RANBP2, SNRPA1, RPL18, PDAP1, SMARCE1, GPX4, PSIP1, DLD, EEF1B2, EEF1G, PFKP, STT3A, DBNL, TPD52, PTBP1, U2AF2, SNRPE, RRM1, ACTBL2, ANXA7, ARL3, GOT2, MCM3, RPL30, ENOPH1, SORL1, ALDOA, COXFA4, FDPS, MCM2, USP14, LRRC47, PRDX5, XRCC5, RPL34, PARP1, PKM, AARS1, RAB5C, HEATR1, TUBB4B, PSMD3, ACTR2, EEF2, SNRNP70, TMED9, TLN1, CCT5, MDH1, SRSF1, PDCD4, TRA2B, STIP1, NME1, ARPC5L, REEP5, RPL7A, LMNB2, NUCLEOLIN, EIF5B, ALOX5AP, STMN1, COX5A, KHSRP, CMPK1, DNAJA2, SNRNP200, PIP, PSMD13, DDX3X, MAD2L1, FASN, STAT1, TPP2, BID, CREB1, LSM4, TFRC, DDX42, ATP5MF, ALYREF, U2AF1, EIF2S1, SNRPD3, EEF1A1, ARHGDIB, LAMP1, LTF, RAN, RBM39, PDCD10, RPL4, RPS24, EWSR1, PPIB, RPN2, PGAM5, DCXR, TTC1, WDR1, API5, BLTP3A, SPTBN1, FERMT3, LDHB, H1-5, RAD23A, SYNE3, MIX23, LSP1, CBX3, HNRNPU, HSPD1, LSM2, PHF5A, UBE2K, RPS15A, KPNA2, DDB1, VDAC3, AKR1A1, TAPBP, RNH1, YWHAQ, PTPRC, RPS20, HNRNPD, RPL22, RPS19, PUF60, ETFB, PPP2R1A, PSMA2, DIABLO, SNAP23, HNRNPC, HNRNPH3, MRTO4, RAC1, PSMD2, CAPRIN1, GSTP1, HSPE1, FKBP11, ATP1A1, TKT, RPS8, CYB5B, HLA-DRA, CAD, EIF3G, PGK1, P4HB, RUVBL1, CALR, RRP1, SKP1, MT-CO2, ALDH18A1, TIMM8A, SLC25A5, DCD, SRSF9, PRKDC, ATP5PF, HNRNPH1, GFM1, ATP5PD, COPB2, FABP5, BTF3, HSPB1, CCT2, SFPQ, RPS13, VPS35, PAICS, RPL12, PSMC3, HSP90AB1, EIF3I, LYZ, NCAPH, DDX39A, ARPC5, DDX21, RAC2, RPL5, HDLBP, PSMA7, RPS25, CTSC, PSMD14, USP5, ETF1, MTA2, RHOG, ITIH2, RPL35A, HNRNPA3, RALY, RPL24, SRRT, PSME1, FLNA, LMAN1, KRT14, ATP5PB, EEF1D, SHMT2, SLC3A2, PSMB6, TMEM41B, RBM14, RPS12, NUDC, KRT5, PRKCD, ATIC, ACO2, COPZ1, CHCHD3, PES1, DEK, CD48, MACROH2A1, RPL21, C1QBP, PMVK, NOP56, PARK7, PFDN5, KHDRBS1, RPL8, SF3B3, PDCD5, PRMT5, CYCS, RACK1, ALB, PLCG2, TWF2, LETM1, RPSA, SNW1, RPL10, AIMP1, H4C1, ZNF207, PTMA, RAD23B, RANBP1, CSK, ERAP1, VDAC1, TCEA1, NAT10, ATP5MK, SRRM2, EIF3D, RPS3A, RTN4, GSR, PSMB4, FH, RBM8A, PSPC1, PSAT1, VPS26A, CFAP74, ANXA11, CAPZB, TMEM167A, EHD4, TNPO1, PLCG1, CHMP1A, HSPH1, CANX, RPL10A, HLA-DRB1, RCC1, SOD1, PSMC4, SERPINB9, PDE12, EIF3E, DLST, RANGAP1, NUDT5, SYNCRIP, MCM6, CAP1, RPS16, NIPBL, NUDT21, ME2, ACOT13, SLC25A12, PSMC2, LDHA, ABCE1, RPL31, HNRNPM, RCC2, CSTB, SSRP1, SUCLG2, MLEC, MAT2B, GOT1, SYPL1, IGF2BP3, TOMM70, RPL17, ALDOC, SAR1A, CAND1, PSMA5, CDK1, ITSN2, CRKL, CNDP2, CLTC, SNX2, DNAJC9, GMPS, ATP5F1C, HBA1, TBR1, SEC11A, APRT, VARS1, PSMC1, ATP5F1B, DHX9, SRSF7, RPL13, FXR1, ATP6V1B2, CFL1, LMNB1, ATP5F1A, SMC4, PRSS3, ADH5, NASP, DDX6, LARS1, PABPC1, DPM1, ATP2A2, RAP1A, SSR1, FBL, TRIM45, APEX1, IMMT, RPL15, TALDO1, YWHAB, GRPEL1, PDXDC1, CORO1A, EIF2S2, IDH3B, KRT2, IMPA1, CSE1L, TRIM28, NAMPT, RPS11, MYH9, BPNT1, PSMC6, LRPPRC, VRK1, FAU, SEC22B, PPIA, PDIA3, TXNL1, PRPF8, FARSB, CPSF6, TOP2A, HPRT1, TOP1, AKR1B1, LAP3, MSN, SUPT16H, ARPC4, LSM7, TMPO, SH3BGRL, LGALS1, G3BP1, ACIN1, PRPF40A, HYOU1, UBA1, RPS23, IMPDH2, DNAJB11, CCT6A, IPO5, FARSA, ATP5MG, KRT9, CCAR2, IQGAP1, UQCRC1, EZR, ANP32A, ATP5PO, MTHFD2, PHB1, HADHA, CCT8, HSD17B10, RPLP2, RPL9, PNP, KARS1, USP7, NARS1, CD47, HSD17B4, TFAM, RBBP4, HSP90AA1, DDX46, RPS6, POTEF, EMG1, IRAG2, POLDIP3, TCERG1, MS4A1, EIF2B1, PRDX3, POTEE, ANXA6, CKAP5, MCM4, HACD3, FKBP4, TPR, TARS1, DRG1, DPYSL5, BUB3, TPI1, PDIA6, ARPC1B, RPL27A, SRP68, RPL7, TM9SF4, SFXN1, NCAPD2, ECH1, PRPF19, PEBP1, RPL32, HDGF, EFTUD2, EIF4A1, GLRX3, RARS1, ZC3HAV1, IRF4, PRKCSH, RPS5, SNRPD2, RPS28, DSTN, ARPC2, RRP9, GTF2I, HMGB2, GRHPR, BOLA2, RPL19, PSME3, EIF6, KRT16, PGLS, PDCD6IP, NACA, PSMD1, LGALS3, TCP1, NAA50, GANAB, MRPL49, DDOST, FUBP1, PPM1G, DHX15, SNX1, YWHAZ, HSPA9, OCIAD1, ELAVL1, EFHD2, ENO1, PSMB1, C11orf98, OTUB1, TRAP1, HSPA5, MYDGF, CACYBP, PSMB3, SNU13, FKBP2, CCDC124, SUB1, MDH2, EIF5A, PSMD4, PSMB7, TRA2A, SMARCA5, POR, COX6C, IDH3A, CHLSN, MKI67, ILF3, MRPS28, KPNB1, ELOB, SUMO1, TM9SF2, FUS, PDHA1, PSMB5, ACOT7, MZB1, RPLP0, LCP1, H2AC21, PCNA, HNRNPL, MTHFD1, MCM5, COX7A2, ARPC3, HLA-DRB5, LBR, LMNA, KRT10, ERP29, PABPC4, PFAS, VCP, NDUFS3, PSMD12, HSPA8, NKX2-6, ZRANB3, CSTA, RPS9, PPP1CC, PSMA3, SSR4, ARL1, NEDD8, OXCT1, XPO5, HLA-B

Column: 41467_2021_27778_MOESM5_ESM.xlsx-iProChip_MEC1-14_cells_DIA-Unnamed_15
Caption: of iProChip revealed that MEC-1 cells were noticeably smaller than PC-9 cells (Supplementary Fig. **2**)  Supplementary Data 2
Genes (757): PDIA3, PLXNB3, EMG1, DCD, PSMC3, RCC2, RBMX, KRT33B, HSPA4, SPTBN1, GRPEL1, CSK, MX1, SOD1, SFXN1, ATP5PD, TNPO1, CAP1, APOC3, PSME1, KRT8, ATP5PB, AHSA1, FDPS, PPM1G, GAR1, SMC3, CAND1, SSC5D, HADHB, NAMPT, ASNS, HNRNPU, SRM, ETF1, KHSRP, APRT, SKP1, LDHA, HMGB1, PSMD3, NAT10, PDHA1, PA2G4, RPL14, PSMA3, HNRNPM, CHLSN, ACP1, ALDOC, PSME3, VCP, HLA-DRA, TOP2A, RAB7A, EIF3B, COX7A2, KRT1, TECR, CRYZ, FNBP1, PRPF40A, CCT5, LSP1, ISG15, SLC25A10, DSG1, ANXA11, DECR1, ATP5PO, SUB1, PABPN1, MBL2, COX6C, EIF5A, LMNA, SSR1, HRNR, RPS12, GPX4, AKR1B1, RPL38, SNRPD1, PEBP1, TPD52L2, DBNL, TALDO1, PHB2, MYO1G, COX4I1, RBBP4, U2AF2, APEX1, CLNS1A, HDGF, NUP210, YARS1, PFKP, CDCA8, SERPINB9, FH, HSD17B4, EZR, RPL17, NARS1, SUPT16H, CSTB, RPS19, SRSF6, ANXA5, SPTAN1, GAPDH, MRPL49, ATP5PF, LAP3, SNRPD2, FTO, COPZ1, PTMA, TBR1, RPL15, IGF2BP3, NOP56, CTSH, ELOB, S100A9, SYNCRIP, UFM1, POTEF, HNRNPH3, EEF1A1, SUCLG2, CCDC124, KRT17, CAPZA1, SF3B3, MCM4, GRB2, AKR1A1, RANGAP1, DNAAF5, SLC25A5, PSMD11, G3BP1, RRM1, SEC22B, PSMD14, PRDX6, GSTO1, FLG2, PSMB1, ATP5MF, DNMT1, PRDX4, HNRNPD, XRCC6, ACOT13, RPS27, DSP, RACK1, CYB5B, SH3BGRL, COPG1, STIP1, RPS3, RPS25, DDX39A, BUB3, PSPC1, UBE2V1, HSPH1, CAT, PTPN6, NACA, LTF, CCT4, MLEC, PSMD1, HSPA4L, SLC3A2, CCT6A, ABCE1, CASP14, KPNB1, CCT2, YWHAQ, LAMP1, TIMM50, PDCD4, RPS9, RPS23, DDX47, DLD, COX5A, APOA4, PARK7, OTUB1, SMC2, NAA50, PRSS3, SFPQ, RPL32, ITIH2, RBM8A, FKBP4, HLA-DRB1, ATP5ME, HSPA8, TMPO, HNRNPDL, LUC7L2, PMPCB, RPL5, DNAJA2, KRT5, PDIA6, ARPC2, FUS, USP7, EIF3G, CLTC, SRP14, TPD52, MCM3, AP1B1, RUVBL2, SYPL1, ARCN1, PSMC1, PFDN5, EEF2, HNRNPA3, TBCA, RNH1, ARHGDIA, PSMA1, EIF4A3, EIF5B, RPL35A, GLO1, SUMO1, KRT31, CNDP2, ECH1, TCEA1, PLAAT5, SNRPD3, KRT6B, RTN4, HSD17B12, RPL18, HMGA1, H4C1, ATP5F1B, SNRPA1, UCHL5, EIF2S1, RAB14, CORO1A, RPS4X, YWHAG, PCBP1, RPL27A, PCNA, PKM, TAP1, RPN2, CPOX, SHMT2, CALM1, THRAP3, ACAA2, TACC3, RPL6, RPLP0, CYB5R3, NPM1, IPO7, PDCD6IP, PAICS, YWHAB, ACTN4, RPL23, CARM1, ADH5, RAD23A, LRRC59, DDOST, SERPINC1, EIF2S2, KRT34, RCC1, TFRC, PABPC1, EIF3J, IPO5, RPS3A, HADHA, CAPZB, CREB1, RPS28, RPL31, GANAB, DPP3, CD58, KRT2, FCER2, RPS13, DUT, ELAVL1, CSE1L, POLD2, ARPC5, BPNT1, DDX1, UQCRC1, PDLIM1, LCP1, HYOU1, DEK, RPS20, NANS, COTL1, RBM14, RPL22, CHMP4A, PPP1CA, TRAP1, RPS10, ANXA6, HCLS1, CTSD, ENO1, KRT77, PARP1, FKBP2, EIF3D, CLIC1, GOT2, LSM3, ACAT1, HSP90AB1, BZW1, CSDE1, RPL4, UBE2K, TLN1, PDAP1, PSMC5, TUBB4B, BTF3, NUDT21, NASP, VARS1, RPL21, PGK1, TKT, MAP4, HNRNPL, NCCRP1, IRF4, MYH9, PPA1, CD47, STMN1, DDX5, HNRNPR, S100A7, PHF5A, CFL1, EIF3F, EIF3E, SNRPE, ERP29, ACADM, TMEM109, NAP1L1, RAC1, MAT2A, CALR, IMPDH2, PRMT1, RPS2, PGLS, ILF2, SYNGR2, RAD23B, MS4A1, CS, HSPE1, ALDOA, ARG1, APEH, PSMA5, H1-5, FEN1, HLA-DQB1, MAPRE1, MCM5, ARL1, SARNP, CCT3, KHDRBS1, PSMA6, MTHFD2, ALB, KPLCE, MCM6, DDX21, EEF1E1, RPN1, PRKCSH, PSMB6, SNU13, RPL19, TGM1, AHCY, DNAH8, LDHB, PSIP1, IQGAP1, IMPA1, ALOX12B, ZNF207, LSM12, ARF4, RPL10, WDR1, YWHAE, DDX3X, KRT16, MTDH, AK2, RPS14, KRT10, TPM4, HNRNPA2B1, PRDX2, CSTA, COXFA4, CCT7, C1QBP, SNRNP70, YWHAZ, PNP, SAR1A, MSN, RARS1, SRSF9, VRK1, BID, AFG3L2, ATIC, DDX42, ALDH18A1, GMPS, HNRNPH1, HMGB3, DHX15, PPIA, RPS24, NUDC, MATR3, RPS18, SSR4, MKI67, PSMA7, SMC4, PRPF19, CSNK2A1, MYDGF, TARS1, TCOF1, PDIA4, LGALS1, RBM12, G6PD, PRMT5, SSRP1, CARS1, CIRBP, FASN, CANX, PFDN2, CBX3, IDH2, ATP5MG, SRSF7, ARPC4, DNAJB11, COX5B, ATP5MK, RPL13, RPS8, RPLP2, RPL27, PUF60, ANP32A, HSPA5, FABP5, KRT14, PTGES3, HLA-B, MCM2, LARS1, CCT8, PRDX1, PTPRC, KRT84, PFDN1, SLC25A3, LGALS7, SLIRP, ERAP1, ACTR3, CALML5, HNRNPF, PSMD4, KRT6A, LYPLA1, TPI1, TXN, DARS1, HSPA9, HSD17B10, CD48, IDH3B, HSPD1, TMED10, C11orf98, LMNB2, COPS4, PTBP1, FKBP1A, RPS21, RPL11, RRM2, RSL1D1, OXCT2, RAC2, LYZ, NONO, TGM3, TTLL12, EFTUD2, LMAN2, ANXA2, TIMM13, NDUFB4, STAT1, AIMP1, GPI, SND1, HPRT1, FBL, DLST, PSAT1, RBM39, GTF2I, TRA2A, S100A8, TAPBP, PSMB8, TPM3, EPRS1, PHB1, DDB1, POLE3, API5, ORC3, KRT9, GSTP1, PRPF8, RPL35, DPY30, PRDX5, PRKDC, VDAC2, RPSA, KRT78, GOLGA6L2, HBA1, KRT7, HMGB2, EIF3A, ERP44, NDUFS3, OGDH, ATP1A1, SRSF1, HSP90B1, IARS1, TUBA4A, EEF1D, FAU, MOB3A, ACO2, EIF4A1, CKAP5, DIABLO, HACD3, CCAR2, PMVK, ACLY, RPL12, RPL30, RPL8, TPP2, TRIM28, TAGLN2, BOLA2, SPCS2, MRTO4, MZB1, VDAC3, NEDD8, TCP1, IL16, TSN, P4HB, ESD, YWHAH, EEF1B2, ANP32E, PGD, ATP5F1D, SF3A1, ETFA, DAD1, SERPINB12, PSMC2, DNAJC8, PRDX3, FSCN1, FERMT3, RPS16, RPL10A, PSMD8, FUBP1, GLRX, ARHGDIB, EIF2AK2, UBA2, MDH2, PSMD13, MCM7, LMNB1, EEF1G, EXOSC2, HNRNPK, RPS5, RPS15A, TUBB, MTHFD1, HNRNPC, MT-CO2, RPL7A, SF3B2, BLMH, CAPRIN1, RALY, PFN1, SRPRB, SAMHD1, GDI2, PSMB5, RPL23A, TBL1XR1, PCK2, KRT36, NUDT5, TOP1, RPL9, EIF4H, SET, PSMA4, ATP5F1A, PPIB, PPA2, PSME2, DDX17, RPL36, RPS7, RPL7, PYCR1, BLVRA, ME2, KARS1, CTSC, SNX2, GLRX3, DHX9, DDX6, MDH1, ILF3, UBA1, PDCD10, TPR, PPP1CC, PSMB4, DNAJA1, USP14, LPXN, GNL3, PRAME, RPS11, LRPPRC, RPS6, GART, EIF5, OLA1, DTYMK, RPL24, SNRNP200, RUVBL1, FARSB, MACROH2A1, GOT1, TUFM, AARS1, TIMM8A, NUP93, ADK, CPSF6, CHD4, SRSF3, IDH3A, NOP2, HLA-DPB1, SLC25A6, CPNE1, PLIN3, DIRAS2, RAP1A, RPL34, SF3B4, CDK1, MYL6, ARPC1B, VDAC1, HSP90AA1, ATP5F1C, XRCC5, NUCLEOLIN, GRHPR, KRT80, COPA, MTREX, RPL3, NME1, JUP, IFI16, UBXN1, RANBP1, RAN, ALYREF, PSMB9
